Paper: PMC12122370
Source: Rummagene, which extracts columns of genes from supplementary tables. Genes are given as human symbols even where the study used another organism, and not in the table's order.

Column: 43018_2025_955_MOESM2_ESM.xlsx-Supplemental_table_6-Symbol; 43018_2025_955_MOESM11_ESM.xlsx-SupplFig3a-GeneID; 43018_2025_955_MOESM11_ESM.xlsx-SupplFig3a-rows_ordered; 43018_2025_955_MOESM11_ESM.xlsx-SupplFig3b-GeneID; 43018_2025_955_MOESM11_ESM.xlsx-SupplFig3b-rows_ordered
Genes (108): ZBTB16, LRP1B, APC, SOHLH2, CARS1, ABCB1, PRRX1, FHIT, TET1, PTPRD, NOTCH1, KDM6A, CDX2, NSD1, ERBB2, CDH11, TOP2A, BAP1, ZNF208, ASXL1, PBRM1, TGFBR2, ARHGEF12, TBX3, TP53, BMPR1A, IL7R, DCSTAMP, PRKCB, SMARCA4, PPP3CA, FBXW7, TRRAP, CREBBP, H3C2, PREX2, MSN, KAT6A, ABI1, SMAD4, ERBB4, DCC, PTCH1, PRF1, RELA, RNF43, EPHA3, PIK3R1, FAT4, BCLAF1, NBEA, SDC4, FAT3, GRIN2A, HOXD13, RNF213, HLA-B, NRG1, ACVR2A, BMPR2, ATM, ZNF521, NOTCH2, RAP1GDS1, MAP2K7, SETD1B, KIT, BCL9, NIN, NCOR2, NFE2L2, KMT2A, NTRK3, RECQL4, AXIN1, MYH9, GNAS, RB1, FAT1, CDKN2A, CLIP1, ZNF148, MYC, ARHGEF10L, PIK3CA, KRAS, FAM135B, EML4, BCOR, KMT2C, CTNNB1, TLL1, KMT2D, TRIM49C, CACNA1D, RHOA, WT1, BIRC6, PTPRT, CDK12, ARID2, PTEN, CASP8, NIPBL, ARID1A, CDH1, EP300, ERBB3

Column: 43018_2025_955_MOESM2_ESM.xlsx-Supplemental_table_6-Ensembl_ID
Genes (107): GRIN2A, PPP3CA, FAT4, DCC, KDM6A, SDC4, RECQL4, PRF1, PRKCB, CDH1, TLL1, ZBTB16, ZNF208, KMT2D, RNF43, MSN, IL7R, ARHGEF10L, ARHGEF12, CREBBP, KMT2A, RAP1GDS1, TRRAP, CLIP1, BIRC6, KIT, ARID2, NCOR2, BMPR1A, PIK3R1, PBRM1, CDH11, DCSTAMP, GNAS, PIK3CA, SOHLH2, FAT3, PRRX1, TET1, FBXW7, TGFBR2, NRG1, EP300, BCOR, FHIT, HOXD13, NTRK3, AXIN1, BCL9, NBEA, CTNNB1, NIPBL, ZNF521, PTEN, ABCB1, WT1, FAM135B, SMAD4, CDK12, BAP1, NOTCH2, SMARCA4, APC, NIN, PTPRT, CDX2, FAT1, BMPR2, ASXL1, ERBB3, TRIM49C, CASP8, ERBB4, NOTCH1, PREX2, NFE2L2, MYC, ACVR2A, CARS1, RHOA, SETD1B, NSD1, KMT2C, RNF213, KRAS, RB1, PTCH1, CDKN2A, ERBB2, ZNF148, ARID1A, CACNA1D, ABI1, EML4, ATM, MAP2K7, KAT6A, TP53, BCLAF1, HLA-B, PTPRD, RELA, EPHA3, TBX3, MYH9, LRP1B, TOP2A

Column: 43018_2025_955_MOESM3_ESM.xlsx-Fig2F-Signature_ordered
Genes (5): RPS29, PSMD1, RPS5, RPS17, RPS18

Column: 43018_2025_955_MOESM4_ESM.xlsx-Fig3E-GeneID; 43018_2025_955_MOESM4_ESM.xlsx-Fig3E-rows_ordered
Genes (16): SMAD4, KRAS, TP53, CDKN2A, KMT2D, APC, SMARCA4, GNAS, ERBB2, MYC, PIK3CA, KMT2C, TOP2A, ARID1A, AXIN1, ERBB3

Column: 43018_2025_955_MOESM10_ESM.xlsx-SupplFig2e-Signature; 43018_2025_955_MOESM10_ESM.xlsx-SupplFig2e-Signature_ordered
Genes (12): RPS17, RPS5, RPS13, RPS29, RPS15, PSMD1, RPS26, RPS21, RPS16, RPS18, RPS24, RPS25
